Source: Rummagene, which extracts columns of genes from supplementary tables. Genes are given as human symbols even where the study used another organism, and not in the table's order.

Genes (53): ADAMTS5, ADRA2B, APH1B, ARVCF, ATIC, ATRX, BIRC6, CAD, DDR2, DNMT3A, DPYD, EPHA2, ERBB4, FANCM, FGFR2, FGFR3, HTR1B, HTR7, ITGAL, ITGAV, ITGB1, JAK3, LDLR, MAPK12, MEN1, MLH1, MMP1, MYO18A, NOTCH1, NRG1, PALB2, PDK2, PIK3CD, PIK3R3, PRKCD, PSEN2, PTEN, RAD50, ROS1, RYR1, SLC22A16, SLC25A4, SNAPC5, SPG7, STRN, TEC, TP53, TUBA3C, TUBD1, TXNRD2, UGT1A9, VHL, XIAP
Column: Supplementary_Data3.xlsx-Table_SII-Table_SII_MAF_file_summarising_the_coding_substitutions_and_indels_present_in_the_14_pancreatic_neuroendocrine_tumors_after_filtering_conditions
Caption: Fig. S2 presents a summary of the maf files (**Table SII**)  MAF file summarising the coding substitutions and indels present in the 14 pancreatic neuroendocrine tumors, after filtering conditions

Paper: PMC7967861
